Paper: PMC4984453
Source: Rummagene, which extracts columns of genes from supplementary tables. Genes are given as human symbols even where the study used another organism, and not in the table's order.

Column: bjc2016116x3.docx-0-GALNT
Caption: Click here for additional data file
Genes (7): GALNT2, GALNT14, GALNT13, GALNT10, GALNT12, GALNT11, GALNT3
